Source: Rummagene, which extracts columns of genes from supplementary tables. Genes are given as human symbols even where the study used another organism, and not in the table's order.

Genes (26): BRAF, EZH2, JAK2, CBLC, IDH1, BCORL1, GATA2, CBLB, IKZF1, ATRX, CUX1, CALR, CDKN2A, DNMT3A, FBXW7, BCOR, IDH2, CBL, GATA1, FLT3, ETV6, GNAS, CEBPA, ASXL1, HRAS, CSF3R
Column: 44313_2025_115_MOESM1_ESM.docx-0-Gene_name

Genes (27): WT1, SETBP1, NOTCH1, MYD88, NRAS, PTPN11, SMC1A, MPL, PHF6, KRAS, STAG2, SRSF2, TP53, SMC3, U2AF1, JAK3, ZRSR2, SF3B1, PDGFRA, RUNX1, TET2, KIT, PTEN, RAD21, KDM6A, KMT2A, NPM1
Column: 44313_2025_115_MOESM1_ESM.docx-0-Gene_name_1

Genes (34): TP53, NRAS, PTPN11, RAD21, EZH2, CUX1, ASXL1, U2AF1, SMC1A, WT1, BCORL1, SMC3, IDH2, STAG2, BCOR, KIT, RUNX1, CEBPA, KRAS, JAK2, SRSF2, TET2, GATA2, CBL, IKZF1, SF3B1, ETV6, PHF6, IDH1, GNAS, SETBP1, DNMT3A, KMT2A, ZRSR2
Column: 44313_2025_115_MOESM1_ESM.docx-1-Clinical_characters

Paper: PMC12852561
